Paper: PMC7524800
Gene lists read by software from the paper's tables and supplementary files (Rummagene). Names were converted to human gene symbols, whatever the organism studied; row order is not kept.

Column: 41398_2020_1018_MOESM1_ESM.xlsx-Table_S1-Unnamed_5; 41398_2020_1018_MOESM1_ESM.xlsx-Table_S7-Unnamed_3; 41398_2020_1018_MOESM1_ESM.xlsx-Table_S10-Unnamed_5
Caption: effect-sizes (log of odds ratio) as published in large GWAS of AD (Supplementary Table **S1**)  Supplementary Tables
Genes (27): ABCA7, ACE, ADAM10, APOE, BIN1, CASS4, CD2AP, CELF1, CLU, CR1, ECHDC3, EPHA1, FERMT2, HLA-DRB1, HS3ST1, INPP5D, IQCK, KANSL1, MEF2C, MS4A6A, NME8, PICALM, PLCG2, PTK2B, SLC24A4, SORL1, ZCWPW1

Column: 41398_2020_1018_MOESM1_ESM.xlsx-Table_S1-Unnamed_6; 41398_2020_1018_MOESM1_ESM.xlsx-Table_S10-Unnamed_6
Caption: effect-sizes (log of odds ratio) as published in large GWAS of AD (Supplementary Table **S1**)  Supplementary Tables
Genes (5): ABCA7, APOE, CR1, PILRA, PLCG2

Column: 41398_2020_1018_MOESM1_ESM.xlsx-Table_S8-Unnamed_3
Caption: effect-sizes (log of odds ratio) as published in large GWAS of AD (Supplementary Table **S1**)  Supplementary Tables
Genes (99): ABCA7, ADAM10, AGER, AGPAT1, APOE, ARHGEF35, BIN1, BRD2, BTNL2, C2, C4A, C4B, CASS4, CCDC25, CD2AP, CD79B, CELF1, CHRNA2, CLU, CR1, CSTF1, DEF8, ECHDC3, EGFL8, EPHA1, EPHX2, ERCC3, FAM131B, FAM209B, FERMT2, GNGT2, GPR17, GPRC5B, GPSM3, HIKESHI, HLA-DOB, HLA-DPA1, HLA-DQA1, HLA-DQA2, HLA-DQB1, HLA-DQB2, HLA-DRA, HLA-DRB1, HLA-DRB5, HS3ST1, INPP5D, IQCK, KANSL1, LGMN, MADD, MEF2C, MICB, MINDY2, MS4A2, MS4A3, MS4A4A, MS4A4E, MS4A6A, MS4A6E, MTCH2, NME8, NOTCH4, NR1H3, NUP160, OR2A7, OSBP, PBX2, PHOSPHO1, PICALM, PILRA, PLCG2, PRRT1, PSMB8, PSMB9, PSMC3, PSMC5, PSMC6, PTK2B, PTPMT1, RAPSN, RIN3, RNF111, RNF5, RTF2, SCARA3, SLC24A4, SLTM, SORL1, STYX, SYTL2, TAP2, TAS2R60, TCN1, TNXB, TRIM35, TSBP1, VPS52, ZNF652, ZYX

Column: 41398_2020_1018_MOESM1_ESM.xlsx-Table_S9-Unnamed_3
Caption: effect-sizes (log of odds ratio) as published in large GWAS of AD (Supplementary Table **S1**)  Supplementary Tables
Genes (63): ABCA7, ADAM10, ADAMTS1, AGER, APOE, BIN1, BTNL2, C2, C4A, C4B, CASS4, CD2AP, CD79B, CLU, CR1, ECHDC3, EPHA1, EPHX2, GPR17, GPRC5B, GPSM3, HLA-DOB, HLA-DPA1, HLA-DQA1, HLA-DQA2, HLA-DQB1, HLA-DQB2, HLA-DRA, HLA-DRB1, HLA-DRB5, HS3ST1, INPP5D, KANSL1, LGMN, MEF2C, MICB, MS4A2, MS4A3, MS4A4A, MS4A4E, MS4A6A, MS4A6E, NME8, NOTCH4, NR1H3, OSBP, PICALM, PILRA, PLCG2, PSMB8, PSMB9, PSMC3, PSMC5, PSMC6, PTK2B, RIN3, RNF111, SCARA3, SORL1, TAP2, TCN1, TRIM35, ZYX
